Paper: PMC13677160
Gene lists read by software from the paper's tables and supplementary files (Rummagene). Names were converted to human gene symbols, whatever the organism studied; row order is not kept.

Column: AGE-57-0-s001.xlsx-Supplementary_Data_S2-Unnamed_14
Genes (1057): MARK1 TMEM87A ZCCHC14 SEC23IP RNGTT NEU3 XKR6 ACADL SCARA3 RNF185 SLC41A2 SNCA GRK7 MAP2K4 GALNT7 RRP12 RPP30 TAX1BP1 PLA2G2F BPIFC TCEA1 EYA1 AP2B1 COL4A3 XPR1 AGPS HNRNPR ABCC2 TSGA10 DPP3 PDE4DIP RHBG TMEM63A RAC2 DOCK5 NEDD1 WFDC1 ARHGEF3 ADCYAP1R1 ULK2 NOAZFP CATSPERD PPTC7 PRLR IFNAR2 EIF2A BCAN TUT7 PBX3 IL18RAP ETFA DNMT1 SLC12A8 HSD17B13 SLC36A3 CTNNA1 ARHGAP30 TTR CPE ZBTB46 RIPK2 XKR4 FAHD2A PEX5L LNX1 CCDC125 MYCBPAP MED25 RGS7BP HERC1 PLD1 IMMP1L ATP7B COPS5 CCDC7 PTPN22 GSTM1 ENPP2 CCNA1 INTS4 TMEM165 HPS4 MAP7D1 KPNA3 GALK2 SESTD1 DNAJC5 C1S DAP3 ZC3H8 SENP1 MET TMEM44 RAB37 ATP6V1H FYRD1 FAM193B IL33 EDEM2 EPHX4 ZNF148 BLTP3B FOXO3 UBE2F RGSL1 DCLRE1C WDR91 UGGT2 STK11IP PIP5K1A KCNK5 MRPL22 DHRS4 CREM DNAJC17 WIPI1 ACER3 KIF13B SNTG1 ZDHHC21 TMEM68 SLC25A37 FBP1 RALY ZNF438 TTLL11 KIAA0586 ADNP2 SLC23A2 TMC2 MAN2B2 SUGP1 WDSUB1 ANAPC5 ZPBP ZNF516 EXOC3L2 JAM3 TUBA8 UBR4 CORO7 PCGF3 METAP2 IL7 MTCH2 HUNK HAT1 ZNF184 FERMT2 FOLR1 C3 SCCPDH TCP11 CCNT1 GPATCH8 ZNF143 SLC12A5 MRPL1 LIMS2 RGR ACSF3 PLCZ1 TAGLN3 HEPACAM CTDSPL NRIP3 NR2C2 PSMB7 RORB ABLIM3 ATP6V1C1 FXN DOP1A ARMC9 TEX14 SMC1B IRF8 ZNF644 TMEM181 TAF3 CIT CDKL3 OAF BAALC OPTN CTNNBL1 ITSN1 LCA5L FASTKD1 RSPO4 ZFAND6 PPP1R9A TIPARP SLC44A1 MME ERCC3 WDR33 ZNF462 FAR2 GALNT8 FCRLB CCDC126 CCDC18 COL27A1 TAB1 LPL ST6GALNAC2 ACTR2 OVCH1 STK10 VPS26C SP3 PPME1 KIF2C MRPL30 WAC GOLPH3L RGS3 UBA2 GPC1 VIRMA HPCAL4 SNX18 RALBP1 TASP1 MEOX1 ADRA1A ELL2 MEMO1 NSUN2 AGTR1 GINS3 PRKAA2 ACVR1C ABI2 SEC24A POU2F1 DNAH2 NT5DC1 CSF1R MFSD1 SUSD4 PDE11A MNAT1 ZNF215 MEAF6 NUF2 GLI2 NUP42 HEPACAM2 IFRD1 RGS12 TXNDC8 SMYD1 NDUFS1 TPR EXOC5 TCF7 CLRN3 MMP24 ANKRD16 ETHE1 CKMT2 NMD3 FMO3 TTC23 THSD1 DHCR24 RFX3 PTPN4 SEC24B PHLDB1 RRAS2 TBPL1 BACE1 YME1L1 KATNA1 ATPAF1 ELOVL4 GLB1L3 CASP8 CSPP1 USP3 TRDMT1 SMC5 CHD2 ATG12 FBXO38 KDM1A TMBIM4 CSDE1 KLHL8 IFIH1 NUDT4 LGALS12 MTRF1 ELP2 TMPRSS15 SENP7 ESF1 IL7R PSME4 CD86 PSIP1 GIN1 ASPM MAP4K5 ITM2C BDNF HOXA3 ANXA7 YTHDF2 CENPC ZDHHC6 TBX18 DHX15 SPEN SRP72 POPDC1 KIF17 SNX7 PSMA6 SMN1 FUCA2 MTSS1 PTPRS SLC19A3 GFRA3 VEGFC TBCEL PAX6 ERO1B GPBP1 CCDC3 TRNT1 GARIN1B IFT38 ARMC3 NUP35 CLSTN1 RBP3 STK33 FGD3 MARCHF8 IGFBPL1 NSD3 NFATC1 COL23A1 PDS5B UBXN4 CNN3 WBP2NL PISD CAPZA1 WDR43 VSTM2L SH3RF1 ANAPC7 HEMGN CCDC34 EIF3E RCOR1 PKN2 SASS6 R3HDM2 ATAD1 USP12 MECR FBXW11 SHCBP1 U2SURP VSNL1 DBX2 SPICE1 PON2 ENOSF1 EXD2 NUB1 ZC3HAV1L HMGCS2 RRM1 PMS1 STK31 BCO2 CDC123 MAP9 RUNX1T1 CHGA HOMER2 MYBL2 TRAF3IP2 MTX2 SV2B RAB18 UBE2D2 CAV1 DBNL GRB14 ADAM28 TMEM64 LMBR1 HMGCR SLC38A12 CBY2 HPGD INIP SIL1 TANGO6 MYO3A PTGES3 CA8 MSRA RAD23B SLC14A1 CRISPLD1 MMADHC ZNF280D TNFRSF8 DLG5 FABP3 CTNNAL1 GABPA LEPR ANKS6 TMEM179 JAG1 SLC25A33 SUSD1 EPB41L4B CHADL UBAP2L PTEN RIOK3 NDUFB6 GSDMC NSMCE2 ZRANB3 FBN3 PVR KCNN1 MAP7 SLC38A8 MRPS28 SMC2 ATP12A ITGB1 PIP5K1B GPR156 TDRD7 TMTC3 ZNF236 TM2D1 LGSN MOCS1 EDNRB VPS37C APMAP CRISP1 POR SLAMF7 AGO3 BRMS1L PLAT KYAT3 COPS4 CDK12 DCDC1 CD47 POP1 INO80C SP2 INPP5D TSC1 RGS17 CCNY RIMS2 SLK GDA LYVE1 QKI AUH UBXN7 PGGT1B AASS ETS2 ZCCHC4 RSRC1 REEP3 NCOA6 UGT2A3 CDH22 MTFR1 HACE1 PDCD1LG2 AHCYL2 TSPAN12 MLF1 CHD5 GOLM1 COL4A4 PTPRN DUSP16 CPA3 ANTXR2 ZBTB10 PGM5 INTS8 FSD1L SLC18A1 WDR31 HIP1R ANO5 TIPRL ZFAT UBE2Q2 SLC7A7 PDE5A GDPD5 UBE4B ARHGAP18 DMTF1 SMAD7 CDH17 NRDC HCFC2 SORD CFDP1 SNTN SH3GL3 DCP1B TTLL9 CCDC60 GOT2 PIGR ASCC3 AKAP7 ANGPT4 SORBS3 TRIM6-TRIM34 ACSS2 PDK1 JAK2 FAAH DKK3 DARS1 GTPBP1 PRICKLE2 OSTC PARP11 MMP2 ST8SIA6 OTUD6B NCBP1 UXS1 TSPAN33 ADRA1D CCDC50 CACNB2 SPTSSB TBC1D15 GABBR1 SLA2 G3BP2 BPIFB1 LNP1 SEH1L TRIM62 KCNG2 ATF7IP TM9SF4 PADI2 SPARCL1 TAOK1 RALB FOXJ2 CLIC4 ACAD10 TMEM39A CAMK2A PTCH1 PLA2G2A HNRNPM PNOC CD59 SLC12A2 DNAJC27 ABCC5 ABCB8 NDEL1 ATP1B3 CFAP45 BRWD1 NUMBL COG6 PDE6B SPIN1 ABHD17B PUM3 EPDR1 NSG2 RALGDS MYPN ANKRD17 NKAIN3 RNF19A PKN1 STRAP FEM1C POMT2 PPL DCN HEG1 SEMA4B UBQLN1 ADAMTSL2 SUGT1 PYGL CEP44 DNTTIP1 BMP7 B4GALT4 CCDC102A FCRL3 SCAMP4 XPO7 TENT2 TRIM42 NCK1 SUPT6H AHRR ZNRF1 SRBD1 BTBD10 AP1AR VNN2 NUP58 LRRIQ3 ELL BPNT2 MED26 COL26A1 TPM4 DPY19L4 ARFGAP3 SKAP2 CDC40 PI4K2B NAP1L4 XDH SCAMP2 DPY19L3 ARHGAP12 OIT3 ADGRL1 ACAD9 SYT12 FXR1 CAPRIN2 RBM17 PGPEP1 SERAC1 SMAD5 HERPUD2 NIPAL1 NBN MOBP DDO YY1 TMEM128 SLC3A1 KREMEN1 ITPRIP GATA5 EFR3B HSPBAP1 KIFBP NRP2 SLC5A11 AADAC ERBIN RGS22 MDH1B HM13 PNKD CDH7 DNAJB14 NSD1 ZDHHC19 MICAL2 TATDN1 ACTR3 KCNMB2 DGKA GALNT11 SLC25A16 CYRIA TRAP1 TMEM229B TSEN15 WDR89 PEDS1 SPATA18 NDUFS4 IMPA2 ACVR2B BMPR1A CD34 ARHGAP21 ANGPT1 KCTD9 KHDRBS1 DEF6 SDC4 CRYZ GFRA2 FBXO34 SLC14A2 SREK1 CHKA TNFRSF13B ACSL6 ELF2 OVCH2 UBOX5 RAB11FIP3 SCAF4 LYN DISP3 UBE2W MSRB2 FUBP1 SGK3 RAB3GAP1 PSMD14 TMEM192 MED13 PHF2 TMEM40 NT5C3A SERPINI1 UCHL5 ACER2 TFPI LONP2 YIPF4 ARL6IP6 PDSS2 CPEB2 IRAK4 ZMYM2 MYO1A SEPTIN10 DAD1 CARD14 ARID4A KCNQ2 TMEM62 PTCD3 USP44 HK1 FOXP2 PRSS23 CASD1 EPC2 PPP4R3B UCP3 PPP2R5C LNPK SLC11A2 COLEC10 DNAJC3 NEDD4L AGFG1 MIGA2 VCP ARFGEF2 TMEM67 MRPL48 GFM2 IFT80 CLCN3 ATOX1 TFCP2L1 TTI1 CD36 RASGRP3 EPSTI1 SKAP1 EPB41 SEC14L2 DNAAF4 B4GALT1 TMEM59 EWSR1 DCAF10 HEBP1 PCSK2 NFYC CCNT2 SUN5 GK5 STK35 NIN PEF1 PI15 JADE1 TUB RNF10 SYNC TTK KDELR3 ASXL3 GLT8D2 ZNF341 HABP4 ZSWIM4 RUFY4 TGM6 RANBP9 TES MOGAT1 PTER PCDHA13 GABBR2 PPP2R2A EDEM3 AP3B1 DHRS12 GOLGA5 RCOR3 PSEN1 LRRK2 PLA2G12A LIN52 LYLDT1 CCDC92 ARL15 FGF5 SVIL TIA1 TSPAN2 NID1 PEX2 CDH26 WNT3A EIF3H IQUB TNC EPB41L1 DHCR7 USO1 LRP12 CMPK1 PSME3IP1 CWC27 NCAPH MYB SDCBP2 GLS NLRC5 PRCC RECQL PIK3R5 ST8SIA2 RFK SYT11 WIZ CBL SLC4A10 GLI3 SLC30A7 FBXO36 PSEN2 CATSPERT LPGAT1 BMAL1 STK3 DHRS7 FAM110B ROPN1 KNL1 TCF12 APLF CCDC80 LEMD3 RPAP1 TSHZ2 OTOG CYLD GGH SLC18A2 NFXL1 TRPA1 SELENOF FAM120B IFT56 PAK4 AMFR NFX1 NCOA2 SMCHD1 JPH2 UBE2H PTGIS CBR4 GATAD2A MPP4 RAB22A OMA1 STARD10 FAABTP TM4SF18 NSFL1C HNMT ITIH2 SUPV3L1 ZDHHC2 WFDC8 POC1A FOLH1 STEAP2 LARP1 EPYC NAB1 DENND4C SLC2A1 SLC25A40 FH METTL8 OXR1 EBF2 NEURL1 SLC9B1 PPAT POMGNT2 CCDC12 CENPP DENND2A MSH3 NBEAL1 ST6GAL1 BBS4 CHEK2 WWP1 CCDC69 IWS1 CNOT6 CCDC122 USP50 GLCCI1 SEPTIN7 KDM4A SLC6A3 SLC44A3 KPNA4 PHF20 MIA3 SNX19 PEX7 TGFBRAP1 PLCH2 SH3TC2 NECTIN2 AFF4 ADGRE3 PAX5 SNX5 SLC5A8 ZFHX4 FBXO32 EDNRA DPYSL2 ZDHHC5 F13B MN1 CNTFR KIF18A ZC3H3 TG MUSK ME1 MECOM MYT1 ZBTB11 TANK DZIP3 VANGL2 COL3A1 HTR7 TP73 SYK HAUS8 SUCLA2 POU2AF1 SH2D3C LINGO2 NTRK2 MSRB3 YPEL2 CDK8 TMCC2 SYCP2 ITPR3 SLC38A6 CWF19L1 CALR3 TACR3 TLK2 LRGUK CA6 BCL11B CDK17 LSM14A FSTL1 WNK1 LYPLA1 THEM4 ETF1 TBC1D20 PCDHGA8 PTPN3 MATN3 PLAA ZCCHC7 DDX27 TMX4 SENP2 LTBP2 OPA3 CRHR2 CAPRIN1 ATG3 SCAMP1 ELAVL1 BEND4 PBK TAFA5 OSBPL9 ASPH LEF1 FBXW12 SMC6 PPP4R1 AGRN COL2A1 FGR SPDYA ANO1 FBH1 TNK2 TAB2 CRISP2 STAU2 IMPG2 CSNK2A1 TGM7 SGK2
